Gene lists read by software from the paper's tables and supplementary files (Rummagene). Names were converted to human gene symbols, whatever the organism studied; row order is not kept.

Genes (391): ABHD17C, ABT1, ACER2, ACOT9, ACTA1, ADCY9, ADH5, ADIPOR2, AGO1, AHCYL2, AHR, AK4, AKAP8, AMD1, ANKRD46, AP1S1, APP, AQP6, AREL1, ARID3A, ARID3B, ARIH1, ARL8B, ARRDC4, ASPNAT, ATG12, ATG9A, ATP6V1F, ATP6V1G1, ATXN2, ATXN7L3, ATXN7L3B, BACH1, BEND4, BIN3, BRI3BP, BUB3, BZW1, C19orf47, C19orf53, C1RL, C1orf21, C1orf210, CACNG8, CALCOCO2, CALU, CARNMT1, CASTOR2, CBR4, CBX5, CCND1, CCNT2, CD59, CDKAL1, CDKN1A, CDV3, CELF1, CEMIP2, CEP120, CEP135, CHTOP, CIZ1, CLDN12, COIL, COL3A1, COL8A1, COLEC12, COX6B1, CPA4, CPNE1, CRX, CRY2, CTDP1, CTPS1, CXCL8, DHX57, DIABLO, DICER1, DISC1, DLC1, DNA2, DNAH9, DNAJC28, DNAL1, DSC3, DTX3L, DUSP1, DVL3, DYRK3, E2F6, ECHDC1, EDEM3, EDN1, EFHD2, EIF4A3, EIF4G2, EMILIN2, EPHA4, ERC1, ERO1A, ESPL1, FAM135A, FAM222B, FAM43A, FBXL20, FBXO3, FBXW2, FERRY3, FIGN, FMNL3, FMO4, FNDC3A, FNDC9, FPR1, FXN, FZD9, GABPB1, GATM, GGA3, GLMN, GLO1, GNG5, GOLGA4, GOLT1B, GPAT4, GPR137B, GPR63, GRPEL2, H2AX, H2BC12, H2BC5, HAND1, HASPIN, HERPUD1, HMGA1, HMGA2, HOMER1, ICOSLG, IFNLR1, IGDCC4, IGF1R, IGF2BP1, IGF2BP3, IKZF3, IL13, IL6R, INTS7, IPO9, ISL1, ITGA3, KATNAL1, KCTD21, KIAA0930, KIAA1143, KIAA1328, KIF27, KLHDC8B, KMT2A, KMT2D, KPNA5, KREMEN1, LARP4B, LBR, LEFTY1, LIMD2, LIN28B, LIN52, LRIG3, LRRC20, LRRC42, LYN, MAGEA12, MAGEA3, MAGEA6, MAP2K7, MAPK6, MARCKSL1, MARS2, MBD2, MCF2L2, MDM4, MEF2D, MFSD8, MIDN, MIEF1, MLLT10, MPL, MRPL12, MRPL51, MSI2, MTUS1, MTX3, MXD1, MYC, MYO18A, NAA20, NAA30, NAP1L1, NCKIPSD, NCOA1, NCOA3, NEMP1, NHLRC2, NHLRC3, NKAPD1, NOA1, NOM1, NR4A1, NR6A1, NSD1, NUCB2, NUP155, ONECUT2, OPA3, OPRL1, OTULINL, PAFAH2, PARP16, PAXBP1, PBX2, PCGF3, PCNP, PDE12, PDGFA, PDGFB, PDLIM5, PDP2, PDZD8, PEG10, PEX11B, PGM2L1, PGRMC1, PHACTR4, PLAGL2, PLCG2, PLD3, PLEKHA3, PLEKHO1, PLXND1, PM20D2, PMAIP1, PMPCA, POFUT3, POLL, POLR2D, POLR3D, POTEG, POTEM, PPP1R15B, PPP2R2A, PRIM2, PRORP, PRR13, PRR5-ARHGAP8, PRSS22, QDPR, RAB11FIP4, RAB19, RAB40C, RABL2A, RABL2B, RAD18, RAD9A, RALGAPB, RBFOX2, RBM12, RBM12B, RDX, RFC2, RFX5, RHBDF2, RHD, RIMOC1, RNF144B, RNF44, RNFT1, RPL31, RPS6, RPUSD2, RRAD, RRM1, RRM2, RWDD1, SACK1G, SALL3, SAR1A, SDR42E1, SEMA4C, SENP5, SLC10A7, SLC11A2, SLC12A7, SLC16A9, SLC19A3, SLC20A1, SLC30A6, SLC35A4, SLC38A7, SLC5A6, SMARCAD1, SMC1A, SMCR8, SNX17, SOCS1, SOCS7, SOD2, SPATA2, SPRYD4, SREK1, SREK1IP1, STAT2, STK4, STK40, STRN, STX3, SUMO1, SUOX, SURF4, SYNJ2BP, SYT1, TBC1D19, TBC1D9B, TGFBR1, TGFBR3, TGOLN2, THBS1, THEM6, THYN1, TLE4, TMED4, TMED5, TMEM135, TMTC3, TNFRSF10B, TNFSF9, TNRC6A, TOMM20, TOMM40L, TPD52L2, TRAPPC10, TRIM71, TRMO, TSC22D2, TSLIG1, TST, TUBB2A, TUBB4A, TXLNA, TXLNG, UBXN2B, USP24, USP38, USP47, UTP6, VCF1, VCL, WASL, YAE1, YOD1, YWHAZ, ZBTB24, ZBTB37, ZBTB39, ZBTB5, ZC3HAV1L, ZCCHC3, ZEB2, ZFAND4, ZNF200, ZNF264, ZNF28, ZNF280B, ZNF354B, ZNF417, ZNF443, ZNF460, ZNF526, ZNF556, ZNF566, ZNF578, ZNF584, ZNF587, ZNF609, ZNF611, ZNF644, ZNF738, ZNF746, ZNF763, ZNF774, ZNF799, ZNF8
Column: 13195_2021_862_MOESM3_ESM.xlsx-Additional_file_3-hsa-let-7d-5p
Caption: There were **3**  Additional file 3. The target genes of the DEmiRNAs identified by meta-analysis and ABMDA

Genes (75): ADAMTS2, ADRM1, BCL7B, BMI1, BMP2, CABLES2, CACNA1E, CACUL1, CBS, CHST15, CLIC1, COPE, CORO1B, CRK, CTC1, DENR, DPH1, ELF2, ERGIC1, ERO1B, FOXO1, GAPDH, GMPR, GRINA, HIF1A, HNRNPK, HNRNPUL1, KDM2A, KDM4B, KDSR, KIAA0232, KMT2C, LRP1B, MIDN, MTMR3, MYH10, NFE2L2, NUBPL, NUP153, PCMT1, PHB2, PHF10, PLEKHM1, PRDM2, PRELID1, PRICKLE3, PTEN, PTP4A1, RANBP2, RBM33, RPL37A, RPS3, SALL2, SH3BP4, SMG5, SSB, STAT5B, STMN3, TENT4A, TET3, TKT, TOB2, TTL, TWSG1, UBE3B, UQCR11, URB1, UTP4, WNK1, WRAP53, ZBTB18, ZBTB7C, ZC3H7B, ZNF638, ZNF689
Column: 13195_2021_862_MOESM3_ESM.xlsx-Additional_file_3-hsa-miR-106b-3p
Caption: There were **3**  Additional file 3. The target genes of the DEmiRNAs identified by meta-analysis and ABMDA

Genes (299): ABCF2, ABL2, ACTR2, ACVR2B, ADD2, ADORA3, AGO1, AGO2, AGO3, ALDH3B1, AMOT, ANKFY1, ARGLU1, ARIH1, ARNT, ASH1L, ATG12, ATG14, ATP13A3, ATXN1L, AXIN2, B3GNT2, BABAM1, BACE1, BAZ2A, BTLA, C21orf58, CAB39, CALU, CAPZA2, CAV1, CCDC83, CCNE1, CCNT1, CD180, CDADC1, CDC42, CDC42SE2, CDCA4, CDK1, CDK6, CDK8, CDV3, CHGA, CHRM1, CKMT1A, CLIP1, CLOCK, CNNM2, COPS7A, CPEB1, CPEB3, CREBRF, CRKL, CSNK1G2, CSNK1G3, CSNK2A1, CYP2C8, CYRIA, CYSLTR2, DAPK1, DECR1, DEPDC1B, DHX16, DHX33, DICER1, DMPK, DNAJA1, DNAJC10, DOCK11, DST, DUSP14, DYRK2, EFTUD2, EI24, EIF1AX, ELK4, EML4, EN2, ENPP2, ENTPD1, ERN1, FAM229B, FAM9C, FBXW7, FCF1, FGF2, FGFRL1, FOXC1, FOXO1, FURIN, FYRD1, FZD6, G3BP2, GABRB1, GANAB, GCC1, GLP2R, GNAI3, GNAT1, GNG12, GNS, GOLGA8B, GPCPD1, GPHRB, GPRC5A, GRN, GSG1, GUCD1, HAPSTR1, HCFC2, HDDC2, HIC2, HIF1A, HMGA2, HNRNPA2B1, HPRT1, IDH3A, IER3IP1, IGSF3, IL6, INSIG1, ITGA2, JAK1, JOSD1, KDELR1, KIF23, KLF4, L2HGDH, LASP1, LATS2, LBR, LCOR, LIN28A, LIN7C, LRIF1, LUC7L, MAP3K7, MCM7, MDM4, METRNL, MIS18BP1, MPDU1, MPLKIP, MRPL12, MRPL2, MRPL51, MT1E, MTFR1L, MTMR3, MYB, MYBPC1, N4BP1, NACC1, NACC2, NF1, NFIA, NINJ1, NNT, NOTCH2, NPY4R, NRBP1, NUCKS1, NUMB, NUP50, NUS1, ODF2L, OGT, OPRM1, ORC4, OTUD7B, PAFAH1B2, PAG1, PAWR, PCSK5, PDZD8, PEA15, PER1, PHGDH, PHKA1, PIK3R1, PLAG1, PLEKHA1, PLEKHF2, PNISR, POLD3, POLDIP2, PPIG, PPIL1, PPP1R16B, PPP2CA, PPP2R5C, PPP6C, PPP6R3, PRKCE, PRR14L, PSMB6, PTEN, PTGR3, PURA, PURB, RAB10, RAB1B, RACGAP1, RAD21, RAD51, RAMAC, RBBP6, RCC1, REL, RIMS3, RNF168, RPAIN, RPL27, RPS24, RPS6KB1, RPSA, RPSA2, RRAGC, RS1, RSL1D1, RUNX1T1, RUSF1, SALL1, SALL4, SAT1, SEMA6A, SERPINB5, SETD1B, SH3GL2, SIAH1, SLAIN2, SLC28A1, SLC2A3, SLC30A7, SLCO3A1, SLX9, SMARCA5, SMARCE1, SNCG, SNTB2, SNX8, SOWAHC, SREK1, SRSF1, SSU72, STK38, STX6, SUN2, SYNRG, TAF13, TARBP2, TBPL1, TCF19, TGFBR3, TJP1, TK1, TM4SF1, TM7SF3, TM9SF1, TMEM170A, TMEM87A, TNRC6B, TRIM35, TRIQK, TSC22D2, TSLIG3A, TTLL5, TUBA1B, TUBB, TULP4, TWF1, UBE2B, UBE2Q1, UBR3, USP42, VCAN, VEGFA, VPS4A, WDR6, XPC, YAF2, YIPF6, YRDC, YTHDC1, YWHAH, ZBTB10, ZBTB38, ZCCHC14, ZDHHC16, ZDHHC4, ZNF100, ZNF273, ZNF284, ZNF449, ZNF585B, ZNF606, ZNF623, ZNF680
Column: 13195_2021_862_MOESM3_ESM.xlsx-Additional_file_3-hsa-miR-107
Caption: There were **3**  Additional file 3. The target genes of the DEmiRNAs identified by meta-analysis and ABMDA

Genes (118): ADAM9, AFF4, AGO2, AGO3, AOC3, ARGLU1, ARID5B, ARK2N, AVPR1A, BCLAF3, BRWD3, BTBD1, BZW1, C8orf33, CBX5, CHMP2B, COASY, COL19A1, COQ10B, CRK, CRNKL1, CSGALNACT1, CSNK1G3, CSRNP3, CXCL12, CYLD, DCAF17, DSG2, DSPP, DVL3, ELK4, ERCC6, ERGIC2, FOXO3, FYB1, GABRA4, GALNT4, GATM, GLUD1, GPBP1, GRIK5, HNRNPDL, HOXB6, HOXC8, IFIT1, IL6R, ITSN2, KIF1B, L2HGDH, LEPROT, LIN54, LONRF3, MAPK8, MBD2, METTL8, MMP7, MR1, MRPL58, MYBL1, MYC, MYCBP2, MYCN, NAA50, NAPG, NCOA3, NOLC1, NPTX1, NR2C2, NR3C1, NUFIP2, PGM3, PLAG1, POC1B-GALNT4, POFUT1, PPIF, PSAT1, PTPN7, SCAMP1, SEMA7A, SERF1A, SERF1B, SETD5, SLAIN2, SLC12A6, SLC45A3, SMARCC2, SMG1, SNX10, SOCS3, SON, SPIN4, SPRED1, SPTY2D1, SRSF11, TFRC, TMEM100, TMEM182, TMOD3, TRIM8, TTC8, UGT8, VAPA, VEGFA, VMA21, WNK1, XTBD1, ZBTB18, ZBTB41, ZBTB7A, ZFP36, ZFP62, ZNF180, ZNF223, ZNF326, ZNF460, ZNF566, ZNF703, ZXDA
Column: 13195_2021_862_MOESM3_ESM.xlsx-Additional_file_3-hsa-miR-126-5p
Caption: There were **3**  Additional file 3. The target genes of the DEmiRNAs identified by meta-analysis and ABMDA

Genes (525): A2M, ABCA1, ABCG1, ABHD17C, ACADM, ACSL5, ADAMTS4, ADAMTS5, ADD1, ADO, ADORA2B, AFF4, AGTRAP, AJUBA, AKIRIN1, AKR7A2, ALDH4A1, ALDH9A1, ALG14, ANKFY1, ANKRD40, ANP32E, AP3D1, AP3S2, APEX1, APPBP2, ARF6, ARHGAP12, ARHGAP5, ARID5B, ARL10, ARL5B, ARPIN-AP3S2, ATP5F1A, ATP6V1C1, ATP8A1, ATPAF1, AZGP1, B4GALT1, BAG2, BAX, BCL11B, BCL2L15, BEX3, BLOC1S2, BMI1, BMPR2, BOC, BPGM, BPIFB3, BRCA2, BRWD1, BYSL, C17orf75, C19orf47, C2orf72, C6orf120, CABLES1, CANX, CASC3, CASP3, CASQ2, CCDC117, CCDC59, CCDC6, CCL17, CCNK, CCNT1, CCR4, CD2AP, CD300A, CDC50A, CDH5, CDH6, CDK19, CDY2B, CERK, CETN1, CHEK2, CISD1, CLCA4, CLDN5, CLPP, CLSPN, CMTM6, CNNM2, CNNM4, CNOT1, COASY, COX18, CPEB4, CREB5, CSF1, CSRP2, CTDSP1, CTSZ, CYP20A1, CYP2C9, CYRIB, DACT2, DARS1, DAZAP2, DBR1, DCAF12, DCAF7, DCK, DCP2, DCPH1, DCX, DDAH1, DDI2, DDX18, DDX6, DNAJB8, DNAJC27, DNAJC8, DSC3, DYNC2LI1, DYNLL2, DYRK3, E2F3, E2F7, EFEMP2, EGFR, EIF2S2, EIF5, EIF5A2, ELL2, EMC3, EN2, EPB41L1, EPHB1, EPHB2, ESCO2, ETF1, EYA4, FADD, FAM217B, FAM89A, FAM9B, FBLN5, FBXO6, FBXW7, FKBP10, FLCN, FNBP1, FOXN2, FOXP4, FRA10AC1, FRYL, FUBP3, FXYD2, FYN, FZD9, G6PC3, GAS7, GATA6, GBA1, GCC2, GCNT2, GDF15, GDNF, GFPT2, GLRX, GNAQ, GNB5, GNG12, GOLGA8B, GOLPH3L, GPAM, GPATCH11, GPI, GPR83, H3-3B, H3-5, HACD3, HAL, HEY2, HINT1, HIP1R, HLA-DRA, HMGA1, HMOX1, HNRNPF, HOXA10, HOXB3, HOXC6, HSP90B1, HSPB8, HTRA4, IFITM1, IGF1, IGF2R, IHO1, ILK, IMP4, INA, INO80D, INTS2, INTS8, ISL1, ITCH, ITPR1, ITPRID2, ITSN2, JAK1, JMY, KAT7, KBTBD11, KCNJ6, KCTD14, KDM3B, KIAA0319L, KIAA1191, KIF5B, KIN, KLF4, KLF5, KLHL23, KMT2C, KMT5B, KNG1, KPNB1, KREMEN1, KRTAP13-2, LARP1, LBR, LDLR, LGALS3, LIFR, LILRB5, LIN28A, LIN54, LITAF, LMNB1, LNPEP, LONRF1, LOXL2, LRATD2, LRRC40, LSM1, LSM3, LYSMD3, MACC1, MAP2K1, MAPK14, MAPK6, MAPKAPK5, MARCKSL1, MBL2, MBTD1, MCRIP2, MCTP1, METTL25, METTL8, MID2, MIER3, MKLN1, MKNK2, MMS22L, MOB1A, MOB1B, MOB3A, MOB3B, MPI, MPP2, MPRIP, MRPL44, MRPS14, MRPS27, MTOR, MUC13, MYO1F, MYO9A, MYPN, NAA50, NANOG, NBEA, NCAPD2, NCK2, NDST1, NDUFC2, NDUFC2-KCTD14, NECTIN4, NEK2, NEURL1B, NLN, NOP2, NOP53, NR1D2, NR2F2, NTRK3, NUFIP2, NUP93, NUS1, NXT1, OR7D2, PAGR1, PAIP2, PARP1, PCTP, PDE3A, PDE3B, PDHX, PDIA5, PDK1, PDPK1, PDS5A, PDZRN4, PEG10, PFKL, PHF14, PI4K2A, PIK3C2B, PIK3R1, PITHD1, PKD1, PLA2G5, PLAAT5, PLAG1, PLAGL2, PNKD, POLR1B, POP4, POPDC2, POU5F1, PPIF, PPP1R14C, PRKAA1, PROSER3, PROX2, PRR11, PRRG4, PRXL2B, PSPC1, PTCHD1, PTCHD3, PTEN, PTGS2, PYGO1, R3HDM2, RAB21, RAB22A, RAB8B, RABGAP1, RAP1B, RASSF6, RBBP4, RBBP5, RBM24, RELN, RET, RETREG2, RFX3, RGPD4, RGS14, RGS6, RICTOR, RILPL1, RMND5A, RND1, RNF144B, RNF152, RNF182, RNF187, RO60, ROPN1L, RPL21, RPL28, RPS24, RPS6KA5, RREB1, RUNX1, RXRA, S1PR2, SDE2, SDK2, SEC16A, SEC61A1, SERPING1, SERTAD2, SERTAD4, SETD3, SETD7, SFXN1, SFXN2, SFXN4, SGPL1, SGPP1, SH3BGRL, SH3D19, SH3RF1, SHOC2, SIRT1, SLC16A1, SLC17A4, SLC1A4, SLC22A14, SLC26A2, SLC35F4, SLC39A11, SLC39A7, SLC46A3, SLC5A3, SLC6A17, SLC71A2, SLC7A11, SMAD2, SMCHD1, SNAI1, SNAI2, SNRK, SNRNP27, SNX11, SOS1, SOX11, SOX2, SP1, SPINDOC, SPTAN1, SREBF1, SREBF2, SRPRA, SRSF1, SSR1, SSX2, SSX2B, STAG1, STARD7, STK3, STK35, SUCO, SUMF1, SUPT7L, SUZ12, TAGLN, TAGLN2, TAOK1, TBC1D24, TBC1D2B, TBX3, TCIM, TGFBR1, TGFBR3, TGOLN2, TIGD2, TIMM10, TLNRD1, TM4SF1, TMBIM6, TMED5, TMEM120B, TMEM167A, TMEM170B, TMEM192, TMEM68, TMEM91, TMTC3, TNFSF15, TNNI1, TNPO1, TOMM40L, TOPBP1, TOR2A, TP53INP1, TP53INP2, TPPP, TRARG1, TRIM36, TRMT112, TSEN54, TSPAN13, TSPAN6, TSPYL1, TUB, TUBB4B, TUSC3, TXNIP, UBE2D1, UBE2G2, UBE2N, UBE2W, UBR4, UGCG, UNC13C, USP25, USP46, VEGFC, VPS13C, VPS13D, VPS26B, VPS4B, WASL, WDCP, WDR55, WDR81, WDTC1, WEE1, WNT3A, WRN, XRCC6, YIPF5, YPEL1, YWHAZ, ZBTB18, ZBTB20, ZBTB37, ZFHX3, ZFHX4, ZFP1, ZFP36L1, ZIC5, ZNF148, ZNF236, ZNF329, ZNF385A, ZNF394, ZNF490, ZNF552, ZNF562, ZNF573, ZNF614, ZNF652, ZNF800, ZYG11B
Column: 13195_2021_862_MOESM3_ESM.xlsx-Additional_file_3-hsa-miR-128-3p
Caption: There were **3**  Additional file 3. The target genes of the DEmiRNAs identified by meta-analysis and ABMDA

Genes (254): AASDHPPT, ACSL4, ACTR2, ADAMTSL1, ADGRF4, ADH1A, AGO2, ALK, ALKBH4, AMD1, ANKRD28, ANKRD29, ANXA2, APBA1, ARF6, ARHGAP32, ARID2, ARL13B, ARL14EP, ARL6IP6, ARR3, ART4, ASF1A, ATP6V0E1, B3GAT1, BDNF, BMPER, BNIP2, BRWD1, C8orf33, CA1, CALN1, CALU, CAMSAP2, CASP7, CC2D1B, CCDC169, CCNA2, CCNB1, CCSER2, CD164, CD226, CD55, CDH3, CDKN1A, CFTR, CHAC1, CHL1, CHRNA5, CMTM3, CNTNAP1, COX8C, CR2, CRK, CRTC1, CST9L, CSTF2T, CSTF3, CTDSPL2, CYP20A1, CYP26A1, CYP2E1, DAZAP2, DCAF17, DEPDC7, DMGDH, DOCK10, EBPL, ECT2, EGFR, EIF2S3, ELOC, EMILIN3, EML4, EOGT, EPHA4, ETNK2, EXOC5, EYA4, FABP7, FAM199X, FAM221B, FAM81A, FAT3, FAT4, FBN3, FBXO28, FGF2, FGF22, FKBP10, FOXO1, FRY, FUT1, FXR1, FZD6, GATA3, GCNT1, GDF5, GID4, GJE1, GK, GMNN, GNB1, GNL3L, GSTCD, GTF2H1, HACD3, HBEGF, HOOK3, HOXC4, HS3ST3B1, HSPA1B, IER3IP1, ILRUN, IMPA1, INTS8, IRAK1, IRAK4, JPT1, KBTBD3, KCNJ9, KCTD4, KDM5C, KIR3DL1, KIR3DL2, KLHL11, KPNA1, KRT6C, KRTAP4-11, LCA5, LDLR, LFNG, LGR4, LIFR, LIG4, LOXL1, MAP1B, MAP3K3, MAPK1, MDFIC, MEF2A, MLLT10, MMP13, MMP9, MTMR10, MTO1, MUC13, MUC17, NAP1L1, NBN, NCKAP1, NCS1, NDUFB10, NIPSNAP2, NR1D2, NUP50, OAS2, OCLN, OLFML2A, OSBPL8, OTUD3, PARP10, PARP11, PDLIM7, PFAS, PHF20L1, PIK3R3, PIP5K1A, PLA2G4C, PLAGL2, PLPBP, PLSCR1, POLK, POLR1F, PRAMEF1, PRDM15, PRSS22, PRX, PSMA2, PSMD12, PTGS2, RAB18, RAB5B, RACK1, RAF1, RASA1, RB1, RNF128, RPL7, RPS5, RPSA, RRS1, RTN4, S100A1, SAMSN1, SDF2, SEC61A1, SETD5, SFXN2, SH3BGRL, SH3TC2, SIRT1, SLC10A7, SLC25A32, SLC2A1, SLC38A2, SMAD2, SMCHD1, SMN1, SNX7, SOX4, SOX5, SOX6, SPAST, SPRED1, SPRY1, SSR3, STAG1, STAU1, STMN1, SYNDIG1L, SYNE3, SYT14, TAF15, TBC1D9, TFPI, THBS1, TJAP1, TLN2, TMEM47, TNFRSF17, TNRC6C, TRIM23, TRIM36, TRUB1, TSPAN12, TSPAN6, TUSC2, UBE2W, UBXN2A, USP8, VDAC2, VMP1, VPS13D, WNT3A, YKT6, YY1AP1, ZDHHC2, ZNF148, ZNF236, ZNF280B, ZNF652, ZNF711, ZNF724
Column: 13195_2021_862_MOESM3_ESM.xlsx-Additional_file_3-hsa-miR-132-3p
Caption: There were **3**  Additional file 3. The target genes of the DEmiRNAs identified by meta-analysis and ABMDA

Genes (52): ACTL8, AIFM2, ANP32E, APC2, AQR, AREL1, ATP5MC3, ATRN, BCL2L11, BOC, CCDC93, CISD3, COL9A2, CRIM1, CYP1B1, DUSP3, EIF4H, FRAT2, GPATCH3, GPRIN2, HIC2, KHSRP, KIF23, MCL1, MCM8, MSX2, NACC2, NPTX2, NPY4R, NSD1, PCNX2, PEG10, PLS3, POLDIP2, PPP1R10, PPP1R15A, SEC62, SGO1, SH3GLB1, STMP1, SURF2, TMEM117, TRIB1, TRNT1, TRPM7, UBB, UBQLN1, YY2, ZNF175, ZNF264, ZNF592, ZNFX1
Column: 13195_2021_862_MOESM3_ESM.xlsx-Additional_file_3-hsa-miR-148b-5p
Caption: There were **3**  Additional file 3. The target genes of the DEmiRNAs identified by meta-analysis and ABMDA

Genes (30): ADAMTS13, ADSS2, ATP5MC3, FAM193B, FAM241A, FGF2, G3BP2, GPR137C, HIPK3, HOXA9, JCAD, KCNN3, LIF, MIEF2, MMP25, PCYOX1L, POTED, RAB14, RAB22A, RAB32, RAB5B, RUSF1, SERPINC1, SFXN3, SOD2, TBL1XR1, TBR1, TET3, TMEM175, TPM3
Column: 13195_2021_862_MOESM3_ESM.xlsx-Additional_file_3-hsa-miR-181c-3p
Caption: There were **3**  Additional file 3. The target genes of the DEmiRNAs identified by meta-analysis and ABMDA

Genes (78): AACS, ACSL1, ACSS1, AGL, AMMECR1L, ATF6, BASP1, BCOR, BICD2, BRAF, BZW2, CASTOR2, CCDC88C, CCND2, CDK6, CDK9, CEBPB, CTDSP2, CYTH2, DCAF15, DCUN1D2, DHCR24, EGR1, EIF3I, EMX2, ENAH, FN3KRP, GBA1, GOLGA7, HNRNPA2B1, HNRNPM, HNRNPUL1, HSD17B12, IL1A, IRS4, KNL1, LPP, LRRC8A, MCFD2, MDM4, MFAP3, MPST, MTSS2, NDST1, NOTCH2, NPLOC4, PDHA1, PI4KB, PISD, PPIAL4G, PPP1R14C, PSAP, PSMA2, PURB, RABL6, RAD21, RCC2, RGS2, RPIA, RPL37, RPS6KA3, RRN3, SATB1, SLC16A2, SLC7A1, SOCS7, SOX4, SPATA2, SRGAP2, TARS1, TJAP1, TLE1, TMC7, TMEM33, TNPO2, UHRF1, USP37, YBX3
Column: 13195_2021_862_MOESM3_ESM.xlsx-Additional_file_3-hsa-miR-191-5p
Caption: There were **3**  Additional file 3. The target genes of the DEmiRNAs identified by meta-analysis and ABMDA

Genes (148): A1BG, ADNP2, ANGPTL7, APOOL, AREG, ARK2N, ARL5B, ATRX, ATXN7L1, BAP1, BICD2, BICRAL, BRD3, CCDC18, CCDC71L, CCNE2, CDK6, CDV3, CELF1, CHML, CLDND1, COX6B1, CTNNB1, CYP1B1, DEK, DENND11, DICER1, DLC1, DLX5, DNAJC28, DNMT1, DPY19L1, EGFR, ELAVL2, ELMO2, EPHA2, EPHA7, ERBIN, ERO1A, EZH2, FOXA2, G3BP2, GATA6, GDAP1, GEMIN2, GJA1, GNA13, GRB2, H2AZ1, HFE, HGF, HMGB1, HNRNPAB, HNRNPF, HOXB5, HSPA4, IPO5, IRF2BPL, KEAP1, KIAA1549, KIAA1549L, KLF11, KLF12, KLHL20, LHX1, LPP, MACC1, MALT1, MAPK14, MARCHF6, MCL1, MDM4, MED13, MFF, MNX1, MYB, MYH10, NDST4, OGT, PCDH8, PDCD4, PEX11A, PGAM4, PGK1, PHB2, PIGW, POFUT4, POLR3F, PPP1R15B, PRELID2, PRKAA2, PSMD11, PSMD2, PTEN, PTPRD, QKI, RAB30, RAB8B, RAP2C, RASSF2, RBM28, RIN2, RO60, RPL12, RUSF1, SCD5, SEPTIN7, SEPTIN8, SHC1, SLC35D1, SMAD2, SMAD3, SPAG9, SPRYD4, SRF, STAT3, STXBP2, TCF7L1, TFAM, TFRC, TGFB2, THRB, TMOD3, TNFRSF10B, TNKS2, TP53, TRAM1, TRAPPC2B, TRMT112, UBASH3B, UQCRFS1, USP53, VAC14, VCAM1, WASF3, WDR37, XPOT, YAP1, YME1L1, YRDC, ZBTB34, ZEB1, ZEB2, ZFPM2, ZMAT3, ZNF292, ZNF621, ZNF805
Column: 13195_2021_862_MOESM3_ESM.xlsx-Additional_file_3-hsa-miR-200a-3p
Caption: There were **3**  Additional file 3. The target genes of the DEmiRNAs identified by meta-analysis and ABMDA

Genes (391): ABCG2, ABLIM1, ACACA, ACTB, ACTG1, AGO2, AHSA1, AKT3, ALG3, AP1B1, APP, ARHGAP42, ARID1A, ARK2N, ARL6IP1, ATF5, ATOSA, ATP11B, ATP7B, ATXN7L3, AUTS2, B3GALNT2, BAG6, BBC3, BCL2L11, BMF, BPTF, BRWD1, C19orf12, C8orf33, CABYR, CANX, CAPRIN1, CASC3, CASKIN2, CAST, CBX2, CCDC47, CDC27, CDK18, CDK6, CDKL5, CDKN1B, CDKN1C, CEMIP2, CEP250, CERS2, CHORDC1, CIAPIN1, CKAP2, CLDN23, COG5, COIL, COL5A2, CORO1A, CPSF6, CSAG1, CSNK1G1, CSTF2T, DAG1, DARS2, DAXX, DAZAP1, DBN1, DBNL, DCAF7, DDX21, DDX6, DERA, DERL2, DICER1, DIRAS3, DKK2, DMWD, DNAJB14, DOCK5, DPP8, DYRK3, EEF2, EIF2S1, EIF2S3, EIF3B, EIF3I, ELOB, ENO1, EPB41L2, ERCC6L, ESR1, ETS1, EXO5, EXOC8, EXOSC1, EXOSC10, EZR, FAM53C, FASN, FAT1, FBXL18, FBXO21, FBXW2, FICD, FLNA, FOS, FOXO1, FOXO3, FPGS, FUBP1, FYTTD1, GALNT3, GANAB, GCN1, GDI1, GDI2, GJA1, GLO1, GLRX5, GNAI2, GNAI3, GPR107, GRB10, GTF3C5, H4C15, HAUS8, HCFC1, HDGF, HDLBP, HERC4, HES1, HEXIM1, HIPK2, HMBOX1, HMGA1, HNRNPD, HNRNPH1, HOXA13, HSP90AA1, HSPA14, HYCC2, IARS1, ICAM1, ILK, INPP4B, IPO5, IRAK1, IRF2BP2, IRS4, ISG20L2, JTB, KIF3B, KIF4A, KIF5C, KIT, KITLG, KLHDC10, KLHL27, KLHL8, KMT2D, KNSTRN, KPNA2, KPNA6, KPNB1, LGALS3BP, LRATD1, LRP10, LUC7L2, LYN, LYPLA1, MACF1, MAK16, MAP1B, MAT2A, MAZ, MCM3, MCM3AP, MCM7, MDH2, MDM2, MDN1, MEA1, MEGF9, MESD, MGAT4B, MGMT, MIDN, MINK1, MKKS, MMP1, MORF4L1, MROH1, MROH8, MTA2, MTRFR, MYC, MYLIP, NARS1, NCAPD2, NCKAP5L, NDC1, NFS1, NGRN, NKAPD1, NKRF, NLE1, NOLC1, NSMF, NSUN5, OAZ2, OGFOD1, OIP5, OLA1, OSBPL10, PACS2, PAFAH1B2, PAIP2, PAN2, PANK3, PARK7, PBX2, PCBP2, PCNT, PDIK1L, PDXDC1, PEBP1, PELI2, PFN1, PGPEP1, PHACTR4, PHAX, PHRF1, PIGQ, PIP5K1A, PIWIL1, PKM, PKP2, PLXNB2, PLXNC1, PNRC2, POLD2, POLE, POM121, POMGNT1, PPM1H, PPP1R14C, PPP2R1A, PPP2R2A, PPP6C, PPRC1, PRDM1, PRDX4, PRICKLE4, PRPS1L1, PRRC2A, PSMC4, PTBP3, PTDSS2, PTEN, QKI, RABL6, RANBP10, RAP1GAP2, RBM10, RBM15B, RBMS2, RBSN, RECK, RFC1, RIMOC1, RNF10, RNF215, RNF4, RNPS1, RPL12, RPL8, RPS17, RPS2, RUNX2, SACK1G, SAP30L, SAPCD2, SART1, SCARB2, SDHA, SEC24C, SELE, SEPTIN11, SERPINH1, SERTAD4, SETD1B, SF3B3, SHISA2, SHLD2, SKIC2, SLC10A7, SLC19A3, SLC25A10, SLC25A36, SLC25A51, SLC35A2, SLC37A4, SLFN11, SMAD5, SMARCA4, SMC2, SMC6, SNX4, SOD2, SON, SORT1, SPTBN2, SRRM2, SRRT, SRSF2, SS18, SSH2, SSX2IP, STAT5A, STMN1, STN1, STOX2, SUN2, SV2A, TANGO6, TATDN2, TCEAL1, TCERG1, TCOF1, TEX10, TFAP2A, THOP1, TIMM50, TIMP3, TIPARP, TLE3, TLN1, TMCC1, TMED7, TMEM245, TMUB1, TNFSF10, TNRC6B, TOM1, TOP3A, TP53, TP53BP2, TRAP1, TRAT1, TRIM44, TRMT5, TRPS1, TSPAN13, TXN, UBA1, UBE2N, UBIAD1, UBN2, UBR7, UHRF2, UROD, USP15, USP9X, VANGL1, VCL, VCP, VGLL4, WDR6, XPO6, YLPM1, YWHAG, YY1AP1, ZBTB35, ZBTB37, ZBTB5, ZBTB7A, ZEB2, ZFAND5, ZFP1, ZFP30, ZFYVE16, ZFYVE9, ZMYND11, ZNF236, ZNF275, ZNF460, ZNF652, ZNF708, ZNF714, ZNF770, ZNF772, ZNF805, ZNRD2, ZW10
Column: 13195_2021_862_MOESM3_ESM.xlsx-Additional_file_3-hsa-miR-222-3p
Caption: There were **3**  Additional file 3. The target genes of the DEmiRNAs identified by meta-analysis and ABMDA

Genes (162): ACLY, ACVR1C, AKT1, ALMS1, ARHGEF26, ARID5B, ARPC5, BDNF, BMP6, BMP7, BMPR1B, BRWD3, BSG, BTF3, BTG1, BTN3A3, BUB1B, C15orf40, C1orf87, C5orf24, CAMK2N1, CCN1, CCNA2, CCNT2, CD151, CDK6, CDKN1A, CHD9, CLPTM1L, CSF1R, CSNK2A1, CTC1, CXCR2, CYCS, DAD1, DCAF16, DDIT4, DDX6, DNHD1, E2F2, EDC3, EFR3B, ELP5, ERBB2, ERBB3, ESR1, FKBP5, FOXK1, FOXP1, FRAT2, FUBP1, GINS2, GLIS2, GRB2, H3-3B, HDAC4, HDAC6, HIF1A, HMGB1, HNRNPA3, HSPA1B, HTR2C, IBA57, IFT140, IFT54, INSIG1, IRF5, KCTD10, KCTD12, LBP, LEMD3, LGALS1, LGALS9, LIN7C, LONP2, LRRC1, LRRC20, MAOA, MAX, MECOM, MIS18BP1, MMP14, MTA1, MTCL2, MTDH, MTHFR, MYCBP, MYO6, NCOA1, NET1, NR3C1, NTRK2, NUP214, PDHA1, PDIK1L, PEX5, PHACTR4, PIGP, PIK3C2A, PLK1, PPARA, PPM1K, PRELID2, PRKACA, PTEN, PTMS, RAB44, RAB5B, RAP2B, RBL1, RBM39, RBSN, RCC2, RCOR1, RGS2, RMND5A, RPL24, RPL35A, RPS2, RPS4X, RPSA, SCD, SERBP1, SFXN1, SIRT1, SLC2A1, SLC7A5, SNAI1, SP1, SPG11, SRPK1, SRSF7, STX4, TACC1, TBC1D12, TBX3, TCEAL1, TCF7, TET2, TFRC, TIAM1, TMED4, TMEM120B, TMEM178B, TMEM201, TNFRSF10D, TPD52L2, TSC22D4, TTC33, UBR5, VAPB, VASN, VSNL1, WNT1, WWC1, YWHAZ, ZMAT5, ZNF217, ZNF431, ZNF460, ZNF646, ZNF662
Column: 13195_2021_862_MOESM3_ESM.xlsx-Additional_file_3-hsa-miR-22-3p
Caption: There were **3**  Additional file 3. The target genes of the DEmiRNAs identified by meta-analysis and ABMDA

Genes (253): ABCE1, ADAM12, ADO, AGAP1, AKT2, AKT3, AMER1, AMFR, ANKRD13C, ASXL2, BACE1, BACH2, BBC3, BCKDHA, BCL11A, BCL2, BFAR, BTG2, C12orf76, C1QTNF6, C21orf91, CALM3, CAND1, CASP8, CBX2, CBX6, CCDC117, CCDC9B, CCNA2, CCND2, CCNT2, CD274, CD276, CDC23, CDC42, CDC42SE1, CDK6, CDV3, CEP68, CHIC2, CNBP, CNOT6, COL10A1, COL15A1, COL1A1, COL1A2, COL21A1, COL3A1, COL4A1, COL4A2, COL5A2, COL6A2, COL7A1, COLEC10, COMMD2, COX7A2L, CREB5, CRYBG1, CSRNP2, CTC1, CTNNBIP1, CTNND1, DCAF12, DDX21, DDX6, DENND6A, DICER1, DNMT3A, DNMT3B, DOT1L, DSC2, DUSP2, DYNLT1, EDC3, EEIG2, EMP1, ENPP2, ENTPD1, EPHX2, EREG, FAM193A, FAM53C, FBN1, FBRS, FEM1B, FGA, FGB, FGG, FJX1, FMNL3, FOS, FRAT2, FREM2, FRK, FSCN1, FZD4, FZD5, GAPDH, GARIN1A, GAS2L3, GLDN, GLRX3, GNB4, GOLGA7, HDGF, HECW1, HMGCR, HUWE1, HYCC2, ID3, IFRD1, IGFBP1, INSIG1, IRF2BP2, IRGQ, ISG20L2, ITGA6, ITGB1, JUN, KCTD15, KDM5B, KDM6B, KIAA1549, KLF4, KLHDC3, KLHL28, KMT5C, LAMC1, LAMC2, LIMS1, LOX, LRP6, MAPKBP1, MATCAP2, MAZ, MCL1, MDM2, METTL15, MIDEAS, MMP15, MMP2, MMP24, MMS19, MORF4L1, MORF4L2, MRM3, MRTFB, MTHFD2, MXD1, MYCN, NAA40, NASP, NEDD9, NKIRAS2, NUMB, ODAPH, OIP5, OTUD4, OTULIN, P3H1, PDGFRB, PDHX, PER1, PHACTR2, PHLDB2, PIGS, PLAG1, PPM1D, PPP1R13B, PPP1R14C, PPT1, PPY, PRKAB2, PRY, PRY2, PSMA2, PTEN, PTP4A1, PURG, QTMAN, R3HDM4, RAB11FIP1, RAB30, RAB40C, RAET1L, RCC2, REL, REST, RFX7, RHBDD1, RIOK3, RNF138, RNF19A, RPL22, RTL6, SAMTOR, SCAF11, SEC31A, SERPINH1, SGK1, SH3GLB1, SIRT1, SLC16A1, SLC29A2, SLC2A14, SLC30A10, SNX24, SOWAHC, SP1, SPARC, SPIN4, SPRTN, SRSF10, SURF2, TARBP1, TDG, TESPA1, TET2, TET3, TFAP2C, TGIF2, TIAM1, TIMM44, TIPRL, TMEM132A, TMEM237, TMTC3, TNRC18, TRAM2, TRIM72, TUBB2A, TXNDC16, U2SURP, UBE2Q1, ULBP2, VEGFA, VHL, WDR26, WHR1, WNT4, WSB2, WWTR1, XK, YAE1, YY2, ZBTB10, ZBTB34, ZBTB5, ZFP91, ZFPM1, ZNF286A, ZNF45, ZNF850
Column: 13195_2021_862_MOESM3_ESM.xlsx-Additional_file_3-hsa-miR-29c-3p
Caption: There were **3**  Additional file 3. The target genes of the DEmiRNAs identified by meta-analysis and ABMDA

Paper: PMC8272278 (part 1 of 3)
